Source: Rummagene, which extracts columns of genes from supplementary tables. Genes are given as human symbols even where the study used another organism, and not in the table's order.

Genes (2253): AAAS, AARS1, AATF, ABCB10, ABCB4, ABCC10, ABCD2, ABCE1, ABCG2, ABHD13, ABHD15, ABHD3, ABHD4, ABHD5, ABI3, ABITRAM, ABLIM3, ACAD8, ACADM, ACADSB, ACADVL, ACCS, ACD, ACKR1, ACOT13, ACOT4, ACP3, ACP6, ACRBP, ACSL4, ACTL6A, ACTMAP, ACVR1C, ADA, ADAMDEC1, ADAP1, ADAT2, ADCY4, ADGRD1, ADGRE1, ADGRG3, ADORA2B, ADORA3, ADRB2, ADTRP, AEBP2, AFAP1, AFAP1L2, AGL, AGO2, AGPAT5, AHR, AHSP, AIDA, AIM2, AIRIM, AK6, AKAP12, AKAP19, AKR1A1, AKR1C3, ALAS1, ALAS2, ALCAM, ALDH1A1, ALDH2, ALDH8A1, ALDOA, ALG14, ALKBH2, ALOX12, ALOX15, ALPL, AMDHD1, AMIGO2, AMN1, AMPD2, ANAPC10, ANG, ANK1, ANKDD1A, ANKHD1, ANKRA2, ANKRD12, ANKRD13A, ANKRD13C, ANKRD22, ANKRD23, ANKRD36C, ANKRD46, ANKRD49, ANKRD55, ANO5, ANP32E, ANXA2R, ANXA3, AOC1, AOC2, AOC3, AP2M1, AP5B1, AP5S1, APBA2, APCDD1, APEH, APOBEC3B, APOBEC3C, APOL6, APOLD1, APRT, ARFIP1, ARFIP2, ARG1, ARHGAP12, ARHGAP42, ARHGEF1, ARHGEF9, ARID2, ARID4A, ARID5A, ARL11, ARL13B, ARL14EP, ARL16, ARL5B, ARMC2, ARMCX1, ARMCX2, ARRB2, ARRDC3, ARRDC4, AS3MT, ASAP2, ASCC2, ASGR2, ASL, ASMTL, ATAD1, ATAD5, ATF1, ATG4A, ATG4C, ATG5, ATG9A, ATL1, ATOSA, ATOX1, ATP10D, ATP13A1, ATP13A3, ATP1B1, ATP1B2, ATP5MC1, ATP6AP1, ATP6V0D1, ATP6V0E2, ATP7B, ATP8A1, ATP8B1, ATP8B4, AUH, AVEN, AVPI1, B3GALT2, B3GAT1, BACH2, BAG3, BANK1, BATF2, BAZ2B, BBOF1, BBS10, BBS12, BCAT1, BCKDK, BCL2A1, BCL2L1, BCLAF3, BCS1L, BEGAIN, BEND2, BET1, BEX1, BEX2, BEX5, BFSP1, BHLHE40, BID, BIK, BIRC2, BIRC7, BLNK, BLOC1S1, BLOC1S4, BLVRB, BMX, BNIP2, BNIP3L, BOLA3, BORCS7, BPGM, BRCA2, BRD3OS, BRPF1, BSG, BTAF1, BTBD18, BTBD3, BTLA, BTN1A1, BTNL3, BTNL8, BYSL, C10orf143, C10orf88, C11orf68, C12orf43, C12orf75, C14orf93, C15orf61, C17orf100, C17orf75, C19orf53, C1D, C1QB, C1orf216, C2CD5, C2orf69, C2orf76, C3, C3AR1, C3orf62, C4BPA, C4orf46, C5, C5orf34, C6orf120, C8orf33, C8orf82, C8orf88, CA1, CA2, CA4, CA5B, CAAP1, CACHD1, CACNA2D4, CALHM6, CALM1, CAMP, CAPG, CAPNS1, CAPNS2, CAPZA1, CARD16, CARM1, CARNMT1, CARNS1, CASP3, CASP5, CASP8AP2, CASS4, CATSPER1, CAV1, CAVIN2, CBLL1, CBLN3, CBR3, CBS, CCDC121, CCDC122, CCDC125, CCDC146, CCDC163, CCDC17, CCDC191, CCDC22, CCDC38, CCDC50, CCDC91, CCDC92, CCDC9B, CCL23, CCL5, CCL8, CCNA1, CCNG1, CCNT2, CCNYL1, CCPG1, CCR3, CCR5, CCR6, CCR7, CCZ1B, CD101, CD14, CD160, CD177, CD19, CD1A, CD2, CD200, CD22, CD226, CD274, CD300LF, CD320, CD33, CD3E, CD40LG, CD52, CD69, CD72, CD79A, CD8B, CDA, CDC7, CDC73, CDCA8, CDK5RAP3, CDKN1A, CDKN2AIP, CEACAM21, CEACAM3, CEACAM4, CEACAM6, CEACAM8, CEBPZ, CELF6, CELSR3, CENPC, CENPK, CENPQ, CENPU, CENPW, CEP192, CEP290, CEP55, CEP76, CERK, CETN3, CFAP20, CFAP418, CFD, CFDP1, CFH, CFL2, CFP, CGRRF1, CHAC2, CHAF1A, CHD3, CHI3L1, CHI3L2, CHN1, CHORDC1, CHUK, CIAO2B, CIBAR1, CIDEB, CILP, CIMAP2, CKS2, CLC, CLDN12, CLEC12A, CLEC12B, CLEC1A, CLEC1B, CLEC4C, CLEC4D, CLEC4F, CLEC5A, CLHC1, CLIC2, CLIC3, CLK1, CLTCL1, CLU, CMC1, CMIP, CMPK2, CMTM5, CMTM8, CMTR2, CNEP1R1, CNFN, CNRIP1, CNTNAP3, COG4, COL18A1, COL5A3, COL6A3, COMMD8, COPS2, COPS6, COQ5, COQ6, CORO2A, CORO2B, COX14, COX17, COX6B1, COX7C, CPA3, CPEB4, CPED1, CPNE5, CPOX, CR1L, CRCP, CREB3, CRELD2, CRISP2, CRISP3, CRTC2, CRY1, CRYZ, CSF1R, CSGALNACT1, CSGALNACT2, CSRP1, CST7, CSTA, CTBS, CTNNAL1, CTNNBL1, CTRL, CTSE, CTSG, CTSH, CTSK, CTSL, CTSW, CUEDC2, CUL2, CUX2, CUZD1, CWF19L1, CXCL1, CXCL10, CXCL6, CXCL8, CXCR1, CYB561A3, CYB5D2, CYBC1, CYBRD1, CYC1, CYP1B1, CYP27A1, CYP4F2, CYSTM1, DAAM2, DACT1, DAP, DAPK1, DBF4, DCAF12, DCAF4L1, DCK, DCP1B, DCPH1, DCTD, DCTN1, DCXR, DDHD2, DDIT3, DDIT4, DDX19B, DDX39A, DDX3Y, DDX41, DDX60, DDX60L, DEDD2, DEFA4, DEK, DENND4A, DENND6A, DEPDC7, DGAT1, DGKA, DGKG, DGKK, DGKZ, DHPS, DHRS9, DHX58, DIS3L, DMAP1, DMRTC2, DMTF1, DMTN, DNAAF11, DNAAF2, DNAJB14, DNAJB2, DNAJB7, DNAJB9, DOCK4, DONSON, DPCD, DPEP3, DPH3, DPH7, DPM2, DPP3, DPY19L3, DPY19L4, DRAM1, DSC1, DSC2, DSN1, DSP, DTHD1, DTWD2, DTX1, DUS1L, DUS4L, DUSP2, DUSP5, DXO, DYNLT3, E2F6, EBF1, ECH1, ECHDC3, ECHS1, ECRG4, EDAR, EDEM3, EDF1, EED, EEF1AKMT3, EEF1E1, EEF2KMT, EEIG2, EFCAB12, EFCAB7, EFNA4, EFR3A, EGF, EGR1, EGR3, EID2, EID2B, EID3, EIF1AX, EIF1AY, EIF2A, EIF2AK1, EIF2AK4, EIF3C, EIF3D, EIF3G, EIF3K, EIF4EBP1, EIF5A2, ELANE, ELAPOR1, ELMO3, ELMOD3, ELOVL4, ELOVL7, EMC2, EME2, ENC1, ENGASE, ENKUR, ENOPH1, ENPP2, ENPP3, ENPP4, ENPP5, ENPP7, EOGT, EOLA1, EOLA2, EPB41L3, EPB42, EPDR1, EPHB4, EPHB6, EPHX1, EPHX2, EPS8, EPSTI1, ERAP2, ERCC1, ERI1, ERO1B, ERP29, ERV3-1, ESAM, ESCO1, ETAA1, ETHE1, ETNK1, ETV7, EVA1C, EVI2A, EXOC1, EXOC5, EXOC8, EXTL2, EYS, F13A1, F2RL1, F5, F8, FAM110C, FAM124B, FAM13B, FAM169A, FAM171A1, FAM174A, FAM174B, FAM184B, FAM217B, FAM221A, FAM241A, FAM3B, FAM50A, FAM89B, FAM8A1, FANCL, FANK1, FAR1, FAS, FASTKD3, FAT1, FAXDC2, FBL, FBLN5, FBLN7, FBXL13, FBXL20, FBXL3, FBXL4, FBXO30, FBXO5, FBXO6, FBXO8, FCGBP, FCGR1A, FCGR2B, FCGRT, FCHO2, FCRL1, FCRL3, FCRL5, FCRLA, FCRLB, FCSK, FECH, FEM1C, FES, FFAR2, FGF13, FGFBP2, FGFBP3, FHDC1, FHIT, FHL2, FHOD1, FIBP, FIGNL1, FIS1, FKBP1B, FKBP8, FKBP9, FKTN, FLACC1, FLAD1, FLII, FLRT1, FLVCR1, FMO4, FMR1, FN3KRP, FNBP1L, FOLR3, FOS, FOSB, FOXO4, FOXQ1, FPGT, FREM3, FRMD3, FUBP3, FUNDC1, FURIN, FUS, FUT8, FXR2, FXYD5, FXYD6, FYTTD1, G0S2, G6PD, GABPA, GADD45A, GAL3ST4, GALNT14, GALNT7, GAPDH, GAPT, GAS2, GAS2L1, GASK1B, GATA1, GBP1, GBP3, GBP4, GBP5, GCH1, GCLM, GCM1, GCNA, GCSAML, GDPD5, GDPGP1, GEMIN4, GEN1, GFI1, GFUS, GGCT, GGH, GGTA1, GHDC, GIMAP2, GIN1, GINS1, GJA1, GJB6, GLB1L, GLIPR2, GLOD5, GLRX5, GMCL1, GMFB, GMNN, GMPR, GNA15, GNAT2, GNAZ, GNE, GNG10, GNL3, GNLY, GNMT, GNPDA2, GNPTG, GOLGA4, GOLGA8N, GOLPH3, GOLT1B, GON7, GORAB, GP1BA, GP6, GPA33, GPAT2, GPBAR1, GPC2, GPI, GPM6A, GPM6B, GPN3, GPR143, GPR146, GPR157, GPR160, GPR162, GPR174, GPR183, GPR19, GPR34, GPR65, GPR84, GPRASP1, GPRIN3, GPS2, GPSM3, GRAMD1C, GRB10, GRB14, GRINA, GRM3, GRN, GSAP, GSDME, GSKIP, GSPT2, GSTK1, GSTM1, GSTM2, GSTM3, GSTM4, GSTP1, GTSF1, GUCY1A1, GUCY1B1, GUK1, GYPA, GYPB, GYPC, GYS1, GZMA, GZMB, GZMH, GZMK, H1-0, H1-2, H1-3, H2AC8, H2BC12, H2BC5, H2BC9, H3C11, H3C3, H4C8, HACD2, HACE1, HAGH, HAPLN3, HAT1, HAUS1, HAUS3, HAUS6, HBD, HBM, HBQ1, HBZ, HCAR3, HDC, HDHD3, HEATR5A, HEATR9, HEBP1, HECW2, HEMGN, HEPACAM2, HERC5, HEY1, HINFP, HINT2, HIP1, HLA-DOB, HLA-DPA1, HLA-DPB1, HLA-DQA1, HLA-DQB1, HLA-DRB4, HLTF, HLX, HMBS, HMGCL, HNRNPL, HOXA1, HOXB2, HOXC4, HP, HPGD, HRK, HS2ST1, HSD17B7, HSD3B7, HSF5, HSPA13, HSPA6, HTRA4, HYCC2, ICAM2, ICAM3, ICAM4, ICOS, IDO1, IER5, IFFO2, IFI27, IFI35, IFI44, IFI44L, IFI6, IFIH1, IFIT1, IFIT2, IFIT3, IFIT5, IFITM1, IFT172, IFT74, IGF2BP2, IGFLR1, IGLL5, IL11RA, IL12RB2, IL15, IL18, IL18R1, IL18RAP, IL1A, IL1R1, IL1RAP, IL4R, IL7, ILK, IMPA1, IMPA2, IMPDH2, INAFM1, INIP, INPP1, INSC, INSIG2, INTS2, INTS5, IPMK, IPO11, IQCE, IQGAP2, IRAG1, IRAK3, IRF2BP1, IRF7, IRGM, ISCA1, ISG15, ISG20, ISL2, ISM1, ISOC1, ITGA2B, ITGA4, ITGA5, ITGA6, ITGAV, ITGB3BP, ITGB5, ITGB7, ITK, ITLN1, JADE3, JAK2, JAKMIP1, JAKMIP2, JAZF1, JCHAIN, JHY, JKAMP, JMY, JRKL, JUP, KAT2B, KATNBL1, KATNIP, KBTBD6, KBTBD7, KBTBD8, KCNA3, KCNA5, KCNH8, KCNJ15, KCNN4, KCNRG, KCTD21, KCTD3, KDM5D, KEL, KIAA0513, KIAA1586, KICS2, KIF11, KIF18B, KIF20B, KIF21A, KIF4A, KIFBP, KIFC2, KIR2DL1, KIR2DL2, KIR2DL3, KIR2DL4, KIR2DL5A, KIR2DS1, KIR2DS2, KIR2DS4, KIR2DS5, KIR3DL1, KIR3DL3, KIR3DS1, KISS1R, KIT, KLC2, KLF1, KLF10, KLHDC1, KLHDC8B, KLHL15, KLHL2, KLHL5, KLK1, KLRC3, KLRC4, KLRD1, KLRF1, KLRG1, KMO, KRABD4, KRT1, KRT23, KRT72, KRT77, L3MBTL3, LACTB2, LAG3, LAGE3, LAIR2, LAMP3, LAMTOR1, LAMTOR2, LAMTOR3, LAP3, LARS2, LAT, LAX1, LCK, LCN2, LCORL, LDB2, LDLRAD3, LDOC1, LEAP2, LEMD3, LEPR, LGALS1, LGALS12, LGALS2, LGALS3, LGALS3BP, LGALSL, LGMN, LGR6, LGSN, LHFPL2, LHFPL6, LHPP, LIAS, LIAT1, LIG4, LILRA3, LILRA4, LILRA5, LIM2, LINGO2, LIPC, LIPT1, LIX1, LMBR1L, LMBRD1, LMBRD2, LNP1, LNX2, LOC728392, LONRF3, LPAR2, LPCAT2, LRFN1, LRFN3, LRG1, LRIF1, LRP11, LRRC37A2, LRRC4, LRRC75A, LRRFIP2, LRRK2, LRRN1, LRRN3, LRRTM2, LSM10, LSM8, LSP1, LTBP1, LTF, LTV1, LY6E, LY6G5C, LY75, LY96, LYL1, LYPLA1, LYPLAL1, LYSMD3, LYSMD4, LYVE1, LYZ, LZTR1, M6PR, MAB21L3, MACIR, MAL, MALT1, MAN1A1, MAP1LC3C, MAP2K6, MAP3K14, MAP3K15, MAP3K4, MAP3K7CL, MAP4K1, MAP4K3, MAP7D2, MAPK7, MARCO, MASTL, MATR3, MBNL3, MCEMP1, MCM7, MCRS1, MCTP1, MDFIC, MEA1, MED11, MED13, MED4, MEN1, MEPCE, MEST, METTL1, METTL18, METTL22, METTL25B, METTL4, MGAT4A, MGLL, MGMT, MIB1, MICAL1, MICALL1, MICU2, MIEN1, MIF4GD, MIMS2, MINAR1, MINDY3, MINPP1, MLC1, MMP1, MMP8, MMP9, MMRN1, MOAP1, MOB1B, MOB4, MORC2, MORC3, MORF4L2, MORN2, MOV10, MPO, MPV17L, MPZL1, MPZL2, MRC1, MRPL1, MRPL13, MRPL15, MRPL2, MRPL27, MRPL3, MRPL30, MRPL32, MRPL36, MRPL37, MRPL51, MRPL54, MRPS16, MRPS17, MRPS18A, MRPS21, MRPS26, MRPS28, MRPS7, MS4A1, MS4A14, MS4A2, MS4A3, MS4A4A, MSANTD2, MSH2, MTARC1, MTCL1, MTCP1, MTERF3, MTFMT, MTM1, MTMR6, MTO1, MTPN, MTR, MTX1, MTX2, MUC8, MVB12A, MX1, MXI1, MXRA7, MYC, MYH3, MYL4, MYO15B, MYO5C, MYOM2, MYOT, MYPOP, MYZAP, MZB1, MZT1, MZT2B, N4BP2, NAA10, NABP1, NAF1, NANP, NAP1L2, NAP1L3, NAP1L5, NAPB, NARS2, NAT1, NAXD, NAXE, NBDY, NBPF20, NCAPG2, NCEH1, NCLN, NCR3, NDC80, NDN, NDUFA1, NDUFA3, NDUFA5, NDUFA8, NDUFAF3, NDUFB10, NDUFB9, NDUFS2, NEBL, NECAB2, NECTIN2, NEFL, NEIL3, NEK7, NELL2, NET1, NEURL1B, NEXN, NFAT5, NFIL3, NFXL1, NFYB, NHLH1, NHP2, NHSL2, NINJ1, NIP7, NIPSNAP2, NIPSNAP3A, NIT1, NKG7, NKIRAS1, NLRP7, NME1, NME8, NMT2, NOC3L, NOC4L, NOG, NOMO3, NOP10, NOP14, NOP2, NOP58, NOSIP, NPFF, NPIPB15, NPRL2, NPRL3, NQO2, NR1H2, NR1H3, NR3C2, NRAS, NRBF2, NRGN, NRIP1, NRIP3, NRM, NRN1, NRROS, NSA2, NSDHL, NSF, NSUN6, NTAQ1, NUAK1, NUDT11, NUDT13, NUDT15, NUP35, NUS1, NXN, NXPE3, NXT2, OARD1, OAS1, OASL, OAT, OCM2, ODAD4, ODC1, OGFRL1, OLAH, OLFM4, OLFML1, OLIG1, OLIG2, OLR1, OMA1, OR7D2, ORM1, ORMDL3, OSBP2, OSCAR, OSTC, OSTM1, OTUD6B, OVGP1, OXCT1, OXSM, P2RX1, P2RX5, P2RY12, P2RY14, P2RY2, PABIR2, PAM, PANK3, PANK4, PAQR3, PAQR6, PAQR7, PARP14, PARP15, PARP16, PARP8, PATL2, PBX1, PCDH8, PCED1B, PCSK1N, PDCD10, PDE3B, PDGFC, PDHX, PDIK1L, PDK4, PDP1, PDZD4, PDZD8, PDZK1IP1, PEAR1, PELI3, PEX1, PEX12, PEX6, PF4, PF4V1, PFDN5, PFN2, PGGHG, PGGT1B, PGLYRP1, PHF10, PHOSPHO1, PHOSPHO2, PHYH, PI3, PIBF1, PIGA, PIGW, PIK3CB, PIK3R6, PIP4P2, PJA2, PJVK, PKD2, PKHD1L1, PKIA, PKIG, PLA2G15, PLA2G4A, PLA2G7, PLAAT4, PLAC8L1, PLAG1, PLAGL1, PLAUR, PLCD4, PLEK2, PLEKHA1, PLEKHA2, PLEKHF2, PLEKHG1, PLGLB2, PLOD2, PLOD3, PLPP6, PLS1, PLS3, PLSCR1, PMAIP1, PNKP, PNOC, PNPLA1, PNPLA8, PNPT1, POC1B, PODNL1, PODXL, POLD1, POLE2, POLE3, POLI, POLR2K, POLR3GL, POMGNT2, POMZP3, POP7, PPAT, PPBP, PPCDC, PPFIA4, PPFIBP2, PPIB, PPIL3, PPIL4, PPIP5K2, PPM1B, PPM1M, PPP1CB, PPP1R12A, PPP1R17, PPP1R3F, PPP2R1A, PPP4C, PPP4R2, PPT1, PRAM1, PRDX5, PRG4, PRIMPOL, PRKACG, PRKAR2B, PRKCZ, PRMT2IP, PRMT3, PRMT6, PRMT9, PRNP, PROM1, PRORP, PROS1, PROSER1, PRPF19, PRPF39, PRPF8, PRPH2, PRPS1, PRRG4, PRRT3, PRSS16, PRSS21, PRSS23, PRSS33, PRSS35, PRTFDC1, PRXL2B, PSENEN, PSMA8, PSMB6, PSMB9, PSMC3, PSMC4, PSMC5, PSMC6, PSMD8, PSMG1, PSTPIP1, PTAR1, PTBP2, PTER, PTGDR, PTGDS, PTGS2, PTOV1, PTPRCAP, PTPRK, PTPRM, PTS, PTX3, PUS7L, PVALB, PVRIG, PYCARD, PYGM, RAB13, RAB1B, RAB2B, RAB33A, RAB33B, RAB36, RAB38, RAB39B, RAB3GAP2, RAD54B, RAI2, RALY, RANBP6, RAP2C, RAPGEF2, RAPGEFL1, RASA1, RASA2, RASAL3, RASGEF1A, RASGEF1B, RASGRP1, RB1CC1, RBAK, RBBP8, RBIS, RBM11, RBM23, RBM28, RBM34, RBM38, RBM42, RBM43, RBP2, RBP7, RBPMS2, RCAN2, RCN2, RELCH, REM2, REPS2, RFK, RFWD3, RGL2, RGS17, RGS18, RGS9, RHOBTB1, RHOG, RHOU, RHPN2, RIGI, RILP, RINT1, RIOK2, RIPK3, RITA1, RLIG1, RLN2, RMI1, RMI2, RMND5B, RNASE2, RNASE3, RNASE4, RNASEH2A, RNF11, RNF111, RNF113A, RNF123, RNF138, RNF139, RNF146, RNF181, RNF182, RNFT1, RNPC3, RNPEP, ROBO1, ROGDI, ROMO1, RP2, RP9, RPAP1, RPGR, RPGRIP1, RPH3A, RPIA, RPL11, RPL22L1, RPL26L1, RPL29, RPL39, RPP38, RPS17, RPS18, RPS21, RPS4Y1, RPS5, RPS7, RRM2, RRM2B, RRN3, RSAD2, RSL24D1, RSPH9, RTL8A, RTL8C, RTP4, RUNDC3A, RUSC1, RWDD3, RWDD4, RYR1, S100A12, S100B, S100P, SAC3D1, SACM1L, SACS, SAMD8, SAMD9, SAMSN1, SAMTOR, SAP30BP, SARS2, SASS6, SAT2, SAXO6, SBK1, SCAP, SCCPDH, SCG5, SCML1, SCN3A, SCO2, SCOC, SCRG1, SCRIB, SCYL2, SDHAF3, SDHD, SEC14L5, SEC24A, SEC24B, SELENBP1, SELENOT, SELENOW, SELP, SEMA3C, SEMG1, SENP6, SENP7, SEPTIN10, SERINC1, SERP1, SERPINB2, SERPINF1, SERPING1, SERPINI1, SERTAD1, SESN1, SESN3, SF3A2, SFRP2, SGMS1, SGMS2, SGO2, SGPP1, SGTB, SH2D1A, SH2D1B, SH2D2A, SH2D4A, SH3BGR, SH3BGRL2, SH3BGRL3, SH3RF3, SH3TC1, SHARPIN, SHISA4, SHOC1, SHOC2, SHPRH, SHTN1, SIAH2, SIDT1, SIGLEC1, SIGLEC15, SIGLEC16, SIGLEC5, SIGMAR1, SIPA1L2, SIRAL2, SIRT1, SIRT6, SLAIN1, SLAMF7, SLAMF8, SLC12A1, SLC12A7, SLC14A1, SLC15A3, SLC16A10, SLC16A14, SLC16A4, SLC16A7, SLC17A5, SLC19A2, SLC22A1, SLC22A15, SLC22A16, SLC24A3, SLC25A32, SLC25A39, SLC25A40, SLC25A43, SLC25A46, SLC26A11, SLC26A2, SLC26A8, SLC27A3, SLC2A1, SLC30A9, SLC35A1, SLC35A4, SLC35B3, SLC35D3, SLC36A4, SLC37A3, SLC38A11, SLC38A2, SLC38A6, SLC39A10, SLC3A1, SLC40A1, SLC47A1, SLC4A1, SLC67A1, SLC6A12, SLC6A8, SLC71A1, SLC7A5, SLC9A6, SLCO4C1, SLFN12, SLFNL1, SLK, SLMAP, SLPI, SMAD5, SMARCAD1, SMC2, SMC6, SMCO4, SMIM1, SMIM15, SMIM20, SMIM24, SMIM30, SMIM5, SMKR1, SMTNL1, SMURF2, SNAI3, SNAPC1, SNCA, SNRNP25, SNRPD2, SNX10, SNX11, SNX14, SNX16, SNX29, SOCS4, SOCS5, SORCS3, SOX8, SPAG1, SPAG9, SPARC, SPAST, SPATA1, SPATA20, SPATA2L, SPATA7, SPDL1, SPI1, SPIN3, SPIN4, SPMIP4, SPOPL, SPP1, SPRTN, SPRY2, SPRY3, SPRYD4, SPTA1, SPTSSA, SPX, SRA1, SRD5A3, SRFBP1, SRGAP2, SRP9, SRSF6, SRXN1, ST6GALNAC1, ST6GALNAC3, STAM, STAP1, STARD4, STARD5, STIL, STIM1, STK11IP, STK38L, STK39, STMP1, STOX1, STX18, STX5, STXBP3, STXBP5, SUCNR1, SUCO, SULT1B1, SUSD1, SUSD4, SVBP, SYAP1, SYNC, SYNE4, SYNGR3, SYNM, SYTL2, TAF1A, TAF1B, TAF6, TAFA1, TAFA2, TAS2R14, TBC1D10B, TBC1D15, TBC1D22B, TBC1D23, TBC1D4, TBCB, TBCK, TC2N, TCAF1, TCEAL4, TCFL5, TCL1A, TCN1, TCP11L2, TDRD12, TDRD9, TENT5C, TESK1, TET1, TFAP4, TFDP2, TFEC, TGDS, TGFB1I1, TGFBR3, TGM3, THAP1, THAP12, THAP5, THAP8, THBD, THBS2, THBS3, THEMIS, THNSL1, THTPA, THUMPD2, TIGD1, TIGD2, TIGD3, TIGD7, TIGIT, TIMM10, TIMM23B, TIMM9, TIMP1, TIPARP, TIPIN, TIPRL, TKT, TM4SF20, TMA16, TMC4, TMCC2, TMED6, TMEM101, TMEM106B, TMEM121B, TMEM123, TMEM128, TMEM140, TMEM147, TMEM14C, TMEM158, TMEM165, TMEM168, TMEM169, TMEM170B, TMEM176A, TMEM176B, TMEM185B, TMEM192, TMEM200A, TMEM209, TMEM252, TMEM255A, TMEM263, TMEM267, TMEM268, TMEM272, TMEM41B, TMEM45A, TMEM45B, TMEM51, TMEM52B, TMEM63C, TMEM65, TMEM71, TMEM86B, TMEM88, TMOD1, TMTC1, TMTC3, TMX1, TNFAIP6, TNFRSF17, TNFRSF21, TNFRSF9, TNFSF4, TNIP3, TNNI2, TNNI3K, TNNT1, TNS1, TOGARAM1, TOPBP1, TOPORS, TOX2, TP53INP2, TPD52, TPI1, TPRG1, TPRG1L, TPST1, TPX2, TRADD, TRAF1, TRAF3IP2, TRAPPC1, TRAPPC12, TRAPPC8, TRAT1, TREML1, TREML2, TREML4, TRIAP1, TRIM5, TRIM51, TRIM58, TRIM59, TRIM6, TRIM71, TRMT10C, TRMT11, TRMT13, TRMT1L, TRMT2B, TRMT61B, TRPC1, TRPT1, TSNAX, TSPAN13, TSPAN2, TSPAN33, TSPAN5, TSPAN7, TSPO, TSPYL2, TSPYL4, TSPYL5, TSR2, TTC16, TTC32, TTC33, TTC39B, TTC7B, TTI1, TTLL3, TUBA4A, TUBB1, TUBB2A, TUBB4A, TUBB6, TUBE1, TUBG1, TUFM, TUFT1, TUSC1, TVP23B, TWSG1, TXNDC16, TXNDC9, UAP1L1, UBA3, UBASH3A, UBE2D1, UBE2L6, UBE2M, UBE2Q2, UBL3, UBR3, UBTD2, UBXN7, UBXN8, UFL1, UFM1, UGDH, UHRF1, ULK3, UMAD1, UNC119, UQCR10, UQCRC1, USP1, USP10, USP18, USP45, USP53, USP54, USP9Y, UTP14A, UTS2, UTY, VAMP5, VAMP7, VANGL2, VBP1, VHL, VILL, VNN1, VPREB3, VPS13A, VPS25, VPS51, VRK2, VSIG1, VSIG10, VSIG4, VSTM1, VWCE, WARS1, WAS, WASF1, WASF3, WDR11, WDR43, WDR45, WDR47, WDR54, WDR5B, WDR83OS, WLS, WRN, WWP1, XAB2, XAF1, XK, XKRX, YAE1, YBX3, YDJC, YEATS4, YES1, YIPF3, YIPF4, YOD1, YTHDF3, ZBED8, ZBTB1, ZBTB11, ZBTB16, ZBTB2, ZBTB21, ZBTB25, ZBTB26, ZBTB41, ZBTB48, ZBTB49, ZBTB5, ZBTB6, ZC3H12D, ZC3H6, ZCCHC10, ZCCHC2, ZCCHC9, ZDBF2, ZDHHC20, ZFAND1, ZFAND2A, ZFP14, ZFP3, ZFP30, ZFP57, ZFP62, ZFP69, ZFP69B, ZFY, ZFYVE19, ZMAT1, ZMAT2, ZMAT4, ZNF100, ZNF107, ZNF117, ZNF12, ZNF121, ZNF132, ZNF14, ZNF140, ZNF142, ZNF165, ZNF184, ZNF185, ZNF2, ZNF22, ZNF222, ZNF223, ZNF227, ZNF23, ZNF230, ZNF236, ZNF239, ZNF256, ZNF257, ZNF266, ZNF267, ZNF28, ZNF280C, ZNF292, ZNF302, ZNF304, ZNF329, ZNF34, ZNF354A, ZNF354B, ZNF367, ZNF382, ZNF404, ZNF417, ZNF418, ZNF43, ZNF432, ZNF439, ZNF467, ZNF468, ZNF513, ZNF514, ZNF526, ZNF532, ZNF543, ZNF546, ZNF558, ZNF562, ZNF566, ZNF57, ZNF570, ZNF571, ZNF575, ZNF580, ZNF581, ZNF593, ZNF595, ZNF600, ZNF607, ZNF611, ZNF616, ZNF623, ZNF624, ZNF630, ZNF639, ZNF644, ZNF658, ZNF662, ZNF669, ZNF675, ZNF682, ZNF683, ZNF692, ZNF700, ZNF703, ZNF708, ZNF713, ZNF736, ZNF763, ZNF778, ZNF780A, ZNF784, ZNF785, ZNF792, ZNF808, ZNF813, ZNF823, ZNF836, ZNF84, ZNF850, ZNF879, ZNF883, ZNF891, ZNF90, ZNRF3, ZSCAN26, ZSWIM4, ZSWIM5, ZUP1, ZW10, ZWINT, ZXDA, ZYX, ZZZ3
Column: 41598_2025_4707_MOESM3_ESM.xlsx-GS_MM-Genes

Paper: PMC12219552 (part 2 of 2)
